Paper: PMC2586993
Gene lists read by software from the paper's tables and supplementary files (Rummagene). Names were converted to human gene symbols, whatever the organism studied; row order is not kept.

Column: v1.xml-Table_1-Gene
Genes (21): TP53, VEGFA, FGFR4, IGF2, PGF, IGF1R, TF, EGFR, MMP7, CXCR2, MT-CO2, CXCR1, MMP9, IL6, MMP2, KDR, EGF, IL6R, ICAM1, MDM2, ARNT
